Source: Rummagene, which extracts columns of genes from supplementary tables. Genes are given as human symbols even where the study used another organism, and not in the table's order.

Genes (100): AANAT, ACTA1, AKAP9, AKT1S1, ANKRD2, BCL2, BRAF, BRCA1, CAMK2A, CAPNS1, CCDC85B, CCR7, CDC73, CEP43, CMTM8, CREBBP, CSF1R, DDIT3, DPPA4, EEF1A1, EGFR, ELAC2, FGD6, FIBP, GFI1B, GHR, GRAP2, GRB2, GSDME, GTF2A1, GTF2F1, HES6, HNRNPA2B1, HSPA8, HTR2A, INSR, ITGB1, KDR, KLF6, KNG1, LAMA4, MAGI2, MAP2K1, MAP3K5, MED31, MEP1A, MMP1, MSX2, NHERF1, NIN, NONO, NRIP2, NUB1, PAX3, PCSK6, PICK1, PKLR, PLK4, PPP2CA, PPP2CB, PRKCD, PRPS1, PTN, PTPN2, RAC1, RAD54B, RB1, RCC1, RECQL5, RELA, RIPK2, SCRIB, SELL, SLC27A6, SMAD3, SMARCA4, SMURF1, SNCG, SORBS1, SOX9, SRPK2, STAT3, STAT5B, STK39, SUB1, SUV39H1, SVEP1, TFEB, TNFRSF10A, TP53, TRAF1, TRIP13, TXN, UACA, UBAP2L, UBQLN4, UBTF, UPF3B, XPO1, ZSCAN9
Column: pone.0104993.s001.docx-0-Gene_Symbol
Caption: the coefficient of variation of T-statistic [21] (see more descriptions and Figure S1 in **File S1**)  Supplementary material. The combined supporting information file contains multiple supporting Figures, Tables and Descriptions of some fundamental concepts used in the work.(DOCX)  Click here for additional data file

Genes (100): AATF, ABL1, ADAM15, AFDN, AKAP9, ANTXR2, ATM, ATN1, ATP2B4, ATP5MF, BCL3, BPTF, CAMK2A, CBLB, CD44, COL13A1, CREBBP, CRMP1, DAZAP2, DCP1B, DNMT1, DSTN, EED, EEF1A1, EGFR, ELAVL1, EP300, EPHA4, EPN1, ERBB4, EXOC4, EZH2, F8, GATA2, GEMIN4, GJA1, GOLM1, GRB10, GRB7, HABP4, HAND2, HRAS, HSPA1A, IKBKG, ILK, INPP5D, ITGA4, JUN, JUND, KCNK3, KRT18, LCK, LDLR, MAFK, MAPK1, MED31, MEF2A, MGMT, MITF, MST1R, MXD3, NFKBIA, NID2, NOTCH1, NOTCH2, NR1I2, NR1I3, OCLN, PAK1IP1, PCNA, PIK3R1, PLCG1, PRKAR1A, PRKCG, PRKD1, PRKG1, PROX1, PRSS1, PZP, RAP2A, RCHY1, RNF183, RPA1, RPS6KA1, SERPINE1, SIN3A, SMAD2, SUMO1, SYNCRIP, TAB1, TRADD, TTK, TUBA4A, WIPI1, WNT3, YAE1, YJU2B, YWHAE, ZMYND8, ZNF274
Column: pone.0104993.s001.docx-1-Gene_Symbol

Genes (20): BRAF, CDC73, CEP43, CSF1R, DPPA4, FIBP, HES6, HSPA8, HTR2A, INSR, ITGB1, PAX3, PTN, SELL, SMARCA4, STAT3, STAT5B, TFEB, TNFRSF10A, UBAP2L
Column: pone.0104993.s001.docx-3-Gene_Symbol

Genes (159): AANAT, ADRA1D, AKR7A2, AMBP, AQP1, ASGR2, BAD, BAG1, BAG3, BCL2, BRAF, CA4, CAMK2G, CCNB1, CD247, CD4, CD46, CDKN1A, CLASP2, CLSTN1, CNOT7, COPB1, CREBBP, CRKL, CRYAA, CYCS, DDIT3, DHFR, DHX9, DLG1, DNM2, DPP4, DSP, DYRK1B, EGFR, EIF3I, EIF4ENIF1, ELOB, FBLN5, FHL1, FRS2, GEMIN4, GNAI1, GSDME, H3C1, HAGH, HCK, HNF4A, HSPA1A, HSPA8, HTN3, ICAM1, IFNAR1, IGFBP3, INHBA, INPP5A, JAK1, JUN, KCNJ2, KCNJ6, KHDRBS1, KIF23, KPTN, KRAS, KRT15, LEF1, LMX1A, LRIF1, LRP2, LYN, MAGI3, MAP3K5, MAP4K1, MAP4K4, MBD3, MCM2, MEGF10, MSH2, MYBPC3, MYOM1, NECAP2, NEDD4, NLGN2, NOTCH4, NPAS2, NPFF, NTSR1, OAZ1, PAFAH1B3, PCSK5, PDCD6, PDGFB, PDGFRB, PICK1, PIP5K1A, PLEKHM1, PLK4, PNRC1, PPP2CA, PPP2R5E, PRB4, PRKAB1, PRMT2, PSMB5, PXN, RAB3B, RAD51, RAD54B, RIPK2, RPL31, RPL5, SCN5A, SCRIB, SETDB1, SHBG, SHC1, SMAD3, SMARCA4, SNAP29, SP1, SPTAN1, SREK1, STAT3, STAT5B, STK39, STX3, SUB1, SUV39H1, SVEP1, TAF4B, TAF8, TCERG1, TCF4, TGFBR1, TICAM1, TIFA, TLN1, TLR4, TNFSF8, TNFSF9, TNNI3, TNS2, TOPBP1, TPT1, TRIM24, TSC1, TTR, TXN, TYROBP, UBE2I, UNC119, VEGFA, VHL, VIM, WASL, WDR5, WDR89, WTAP, XRCC1
Column: pone.0104993.s001.docx-4-Gene_Symbol

Paper: PMC4141761
